Paper: PMC9979532
Gene lists read by software from the paper's tables and supplementary files (Rummagene). Names were converted to human gene symbols, whatever the organism studied; row order is not kept.

Column: 12864_2023_Article_9122.nxml--Unigene_no
Caption: Unigenes putatively involved in the physiological adaptation of C. tripartitus are listed in Table **6**  List of adaptation-related genes identified in C. tripartitus transcriptomeSymbolACEADCYAP1AGTAMPKAQP2BHLHE40BHLHE41C9ORF3COL1A1DIOEPAS1GRID1GRIN2BHSP70IRS1MAP3K15PLA2G12ARGCCSLSLCSTRA6TBX5TLR4
Genes (19): ADCYAP1, AQP2, CCL21, BHLHE40, ACE, GRID1, BHLHE41, HSPA1A, STRA6, PLA2G12A, TLR4, AGT, TBX5, COL1A1, MAP3K15, EPAS1, GRIN2B, RGCC, IRS1
